Source: Rummagene, which extracts columns of genes from supplementary tables. Genes are given as human symbols even where the study used another organism, and not in the table's order.

Genes (518): CRYZL1 PON2 CREBL2 MAT2A UCN PRPSAP1 ADK IL24 RBM41 FRAT2 MYBL1 HSD17B7 MYO1B TNFSF4 BBS4 TZMP1 AGO1 ARHGEF10 HEATR6 PTPRN2 MPPE1 POU2F1 SF3B3 MID1 ZNF544 TMEM127 ZNF710 TECPR2 OARD1 NUDCD3 SNRNP35 ST6GAL1 TRAK2 TIMM22 HMGCS1 CPQ ABHD10 NPFF CNTNAP2 PEX3 UNC119B ATP7A IDI1 CEP162 ZNF23 LUC7L URB2 VPS26A PPFIBP2 NPC1 SNRNP200 LRRC8B RGS7 BICRAL TPST1 ANKRD27 SEC62 ATG12 RPA4 PHIP CASP4 CLNS1A GNG11 CELSR1 ZNF516 ZNF223 ZNF224 SEMA3F SETD4 JAM3 TRIM32 CYP2C8 DNAJA3 ZCCHC24 AMIGO2 ARB2A ERCC5 FNTA ARMCX2 ZNF180 FTH1 PRPF6 RPL37 DPP8 SETX VPS33B SEC22A CROT UIMC1 ZNF189 HPS4 RPP38 SYF2 POLR1C EXOC1 ATRN TMEM186 PDZD8 C9orf78 DUS4L SCD DCLK2 ARFGEF1 ZNF227 TSEN2 SLC25A13 HOMER1 LARGE1 MTMR2 NSMAF ZNF236 EXT2 PCM1 ARHGAP19 KIAA0586 ARL8B GPATCH1 ARHGAP24 OCRL MYO1E IMPA2 MAPK14 ZNF112 THNSL2 AIRIM TBL1X GSDME MYH3 RHOH DYNC1H1 WWP2 QTRT2 SCN2B ZSCAN9 CUL4A HARS2 TACC1 PHACTR1 SIK2 ZHX3 CCDC28A ZNF10 ZBTB3 PJA1 PUM2 ING1 TTLL5 RABEP1 DHX40 PFAS KYNU GCNT1 RADX DMAC2L TRAF3IP3 MAP2K1 BTBD7 UBAP2L SPATA2 TBXA2R PPM1B ARHGEF5 C2orf42 SLC24A1 LMO2 GAS2 NKRF PIAS3 PPARGC1A ATP6V1H FANCF MPPED2 ADPGK CRCP REPS2 AVL9 TMEM231 RPS6KA2 DAZAP2 SUPT16H ARHGAP32 HDDC2 DCAF1 ZNF415 URGCP FMO5 IFFO1 CEPT1 STRADA ITPR2 FGGY METTL13 STX2 SEPTIN7 UROD REV1 PDCD11 MCCC1 GALNT11 ZFTA GCC1 TMA7 COX11 SAYSD1 DDX42 FAN1 RSL1D1 ANKRD6 PPCS FAM50B BBS9 TBCC ADPRM ADIPOR2 MKRN2 TM6SF1 ATP6V0E1 GGNBP2 VCL FAM149B1 TLE1 GPR65 COQ7 SCRIB ANKRD26 CUL3 BAG5 ZNF254 SCAPER LYSET CFDP1 SMIM14 ZNF671 DDX27 CFAP44 ITGAE TTC19 GNPAT ZNF45 CALCOCO2 NCKAP1L ZNF239 SLC36A1 ZMYM1 PRR5L LRRC1 SERPINB6 ZNF638 PCYT1A MCF2L RMND5B UBE4A TLR1 PPP1R12B SOBP NUDT13 TMEM62 ACO1 MTOR ANGEL2 ITGB5 MAP2K7 NACA PIGV LGR4 BPHL HEMK1 LEP UPF3A DNASE1L1 KIDINS220 EIF2B5 KIAA0753 ZMYND8 DNAJC8 FBXL14 PEX5 PHF3 PIGB ZNF394 CACFD1 YLPM1 ZNF202 USPL1 ZNF140 SAMM50 SUPT7L NBEA NCBP2 COX7C COA1 ARHGEF9 GSTA1 RNMT AP4S1 TIMM8A OPA1 NSMCE4A TDRD3 SNAPC4 RTN1 OSBPL2 KANSL2 GPM6B RAB9A KRT18 PIAS4 MYOM1 BDH2 DEGS1 ZNF813 GPM6A SEC16A ZNF473 RPL37A SS18L1 SCAF8 PUS1 GNL3L ZNF493 FKTN STK17A ZCWPW1 ERCC3 HNRNPH3 SNU13 VPS41 BTBD3 UBE2D2 PPARD MEAK7 SLC25A38 ZNF571 ZNF135 LSG1 DENND2D DLG3 MTERF1 TOMM34 RUFY1 IRAK3 ZNF432 MDC1 DDX28 SYT17 FBXL4 CAMSAP1 TOMM20 ZNF93 EPM2AIP1 NAIP GOLGA1 TJAP1 CDYL SLC25A37 TCF7L2 KLHDC10 DOP1A KIZ HSDL2 SDHAF1 LARS2 ADRB2 SNX5 C2CD2 MICALL1 ACTR3B ZNF133 IFT74 PSPC1 PLCXD1 YWHAZ IP6K2 FIG4 SRD5A1 ATG7 NAXD FASTKD4 CHD1L THOC2 LCMT2 MTMR3 LETM1 DAPK2 OVGP1 ZNF7 ZNF696 SP140 NUP160 CUZD1 NUBP1 BABAM2 AKAP10 DHX57 CRYBG3 GAPVD1 DST SEPHS2 PTCD3 CGRRF1 TCEAL1 STX12 MLH3 POLI MAP3K7CL CRKL SMARCAL1 CDC16 HAUS5 AGO4 ACAA1 BRWD1 IL18 FEZ2 FTSJ3 L3MBTL1 ZNF350 LPCAT3 XPA MAEA UTP25 ATP9B FNBP1L NPAT WDCP MTRF1 KCTD2 ST3GAL6 HLCS IVNS1ABP HPS1 CTNS NFS1 SON MAP3K9 ZNF587B MAMLD1 OR10H1 MTUS1 TBX19 TPH1 DPF2 ZNF337 FOXJ3 MRFAP1L1 NIPBL UGT2B28 IL27RA RNFT2 INVS DPH5 SLA ZNF225 RPL10L FHL1 HILPDA HS3ST1 YARS2 WRAP73 LASP1 TREML2 CTR9 ZNF623 CCDC25 ENAH CENPI IFNAR1 KATNA1 FAM50A ABHD6 EPM2A CARS2 WDR73 MIPEP AQR ARIH1 APC WDR48 VPS37C TENT4A MORC4 ZNF74 INTS9 RRP12 CTSK LAMP1 ANKH ADD2 ACYP2 ZNF200 DAZL RNASEH2B GIN1 WBP1L MRS2 ZKSCAN4 ZNF16 LRRC47 EBLN2 ZNF614 LYRM1 TOP2B TCEAL4 CBX1 RWDD3 RRAGB EXOC2 ZFYVE26 PPP4R3B MAGEF1 EMSY VIPAS39 YPEL1 SPRY1 ADO ZNF165 ZSCAN26 XYLT2
Column: 41598_2019_45989_MOESM3_ESM.xlsx-CD19_Green-ABCB7
Caption: classify patients more effectively. The genes in each module are available in (Supplementary Data **S2**)  Dataset 2

Genes (738): MPRIP MADD HNRNPL KIAA0930 DSTYK ZNF268 TUBA1A MKRN1 KHDC4 ZDHHC17 ING4 MKNK1 MARF1 NR3C2 SUSD6 ZBTB11 TMX4 HBP1 PHC1 HNRNPA0 DEK OFD1 SYPL1 RYK SPSB3 CHCHD7 SNX11 GGA2 RBM4 LRRC37A2 RPS12 ARID5B TMCO6 ARIH2 SLC25A44 DCAF8 MTMR9 AKT3 DELE1 CTDSP2 SMARCE1 TRAF5 LY75 MEAF6 NOD1 ATG4B C14orf93 TPCN1 RPL22 NADSYN1 NKTR RIN3 EVL UBXN1 AKR7A2 CCNL1 DMXL1 RANBP10 SMIM7 TRIM68 ANKMY1 ST3GAL1 WHR1 HUWE1 RGL2 P2RX5 DAG1 ABCB4 OTUD3 SNRK FAM111A WIPF2 SELL MAPRE2 RPL6 NFATC1 WDR55 ZSCAN18 ADD1 PAFAH1B1 MAX HLA-DQB1 JADE2 SETDB1 CDC14A ADCK2 BNIP3L IL11RA ARHGEF7 CCNG1 GON4L ZNF839 SARAF CEP68 ZDHHC6 WSB1 ZNF592 ACACB MAN2A2 HSD17B11 MAP3K4 DGKD POLR2G RPS29 BEND5 ZBTB14 ZNF232 MCM3AP VAMP4 USP12 CYLD GDPD3 HSPBAP1 PHF11 SH3BGRL UBE2G2 MAP2K5 ARHGAP15 SINHCAF TSC1 FBXO21 JAK1 RPL35 PHKA2 TTC12 STX4 TASOR BCL2 CSDE1 ZHX2 EIF3F WDR59 FAM168B RLF XYLT1 RASA1 MRNIP PRKCZ DYRK2 ZNF302 TPT1 CBR3 IER5 OAZ2 DDHD2 TSEN34 MGAT5 SRRM2 PCNX2 UBE2I CBX7 CAST NCK2 ZC3HAV1 YPEL5 ZNF84 NRF1 GSTM4 ZNF83 MTF1 FAM168A PRDM4 LOC728392 ZNF606 HAGH FAM234B DCAF10 APLP2 LAMC1 PNN SRSF6 ZFTRAF1 SF3B1 PILRB PTTG1IP CLMN AEBP1 SIRT1 PECAM1 BPTF FUCA1 CD69 DIP2C KCNQ1 P2RY14 MED23 PPM1F PDE8A GRAMD1B LDOC1 MECP2 TCF3 THAP12 PCGF3 PIGG STAG2 SIK3 SLC9A8 RBM12 CCNB1IP1 RNF141 RBM6 CNPPD1 RNASET2 QTGAL MLYCD MAML1 PGAP3 TOM1 RECK ESD GTF3C2 CDK5RAP1 TTC31 BCL6 NEK7 PURA USP7 CYFIP2 FHIP2B TGIF1 EXOSC10 GATD3 LMBR1L SPG7 ZNF551 PASK HNRNPA1 IRS2 LPIN2 MARCKSL1 DDX17 TMEM243 EIF3E BIN1 EXOC3 CAMLG DNAJC11 NFATC3 STX6 RPS25 RPS27A NECAP2 ARL6IP5 VPS13D SGF29 STX16 PAPOLG GLOD4 EZH1 GNA12 MKKS MAN1C1 GSE1 ZNF235 CEP164 EEF1D SIN3B CDK10 CDKN1C ZNF14 ZNF304 SLC6A16 ARAP2 GGPS1 RSBN1 CD22 ZNF248 KLF11 GMFB RPS23 SH3YL1 SLC7A6 NAP1L1 HNRNPDL CLK4 ARL4A ZZEF1 ZNF329 MTERF4 ADCY7 FNBP4 TARDBP MANBA BANP IFT57 RPL39 SAP18 FKBP15 KLHDC2 PPOX SNX1 ZBTB5 ATM PSIP1 CD1A LIN37 ZNF217 FNBP1 SH2B3 SGPL1 CEMIP2 USP24 MAPK9 PRNP SYNE3 TMUB2 CNTRL RGS14 DICER1 PTPRO NUP210 NT5E LTA4H RNF111 SYNE1 SKP1 SC5D APPL2 NR3C1 ZNF395 FAM193A PARP6 ASMTL TM2D3 C2orf68 TAF1C NCR3 NUP214 ZMYM5 MGA BTN2A1 PHLPP2 RBM10 WIPI2 PLEKHJ1 IST1 CRELD1 SSH1 SET ASB13 CD1D B3GALT4 CBLB GMEB2 CHMP1B ADAP2 PRDM2 KDM5B KDM4B ALG13 PNRC1 FOXO1 KDM3A EIF1B GSDMB PIK3CD GIT2 TNS3 PISD MZF1 JRK RPL31 TNFRSF10B GCC2 ASTE1 ALAD ICAM3 SDR39U1 MAP4K4 UBQLN2 RPS28 PIK3R4 ZNF266 PRKX RUBCNL MAN2B2 GOLGA8A HLA-F COL4A3 GOLGA7 DPYD CD244 GPR107 CHD7 ASB1 FBXO9 RPS7 ATXN7L3B SOCS5 PCBP2 TBC1D13 CCDC22 PHF21A TRIM44 PRRC2B CNOT2 SESN1 FAM32A CDK19 RPL24 AP2A2 RANBP6 GNB5 UBR4 LMAN2L SSBP2 SOS2 RPL7 FBXL15 ZNF24 EEF1A1 NISCH RPL11 TXNIP MED13 RRAGA RBM4B DFFB TTF1 METRN TAOK3 ACSL5 LAIR1 ARHGAP17 H2AJ SLC37A1 WDR19 SFSWAP RPL27 SUGP2 GOSR1 BRD1 KDM7A SPECC1L KPNA4 S1PR1 STK26 ZSCAN32 HTRA2 ZBTB7A TCF7 ZNF136 MIA3 RPS21 SP140L HPS6 ZNF672 MICAL3 PCNT EPB41L2 PAN2 RPS16 NAT10 HEBP1 LYRM9 TMCC1 TGFBRAP1 HIVEP2 PIK3R1 IKBKB HTATIP2 FOXJ2 TRIM13 CCNL2 CLASRP GPBP1L1 JARID2 WASF1 OGG1 BRD3 ADNP2 BTG1 PKIA ECHDC2 FYCO1 LYST DHRS12 WDR5B SRSF8 LRRC40 TGIF2 AMT MBNL1 TXNL4B DEPDC5 PFDN5 VPS11 METTL17 DIDO1 STAT5B CELF1 TRAK1 XRCC2 HECA MAN1B1 CLCN6 YY1AP1 CASD1 JMJD1C MOAP1 PIK3C2B CCNI ENGASE EIF3L ZNF134 TAF1A ZNF443 INPP5D CHI3L2 LRIG1 FBXL5 MTMR1 ANKEF1 RBBP6 STAT5A TBP VPS39 AHCYL2 MYO9A TSC22D3 WDR37 BCORL1 XPC CD2BP2 PRKCB METTL25B TMF1 CLK1 PANK4 ALOX5 TRIM27 AMPD3 CAMTA2 C6orf120 ITM2B PGS1 SDCBP ANKRD49 SENP6 HNRNPA3 HFE MCUB ARHGAP25 SRSF5 ABCD4 PPP6R2 KYAT1 ELL3 KRABD4 CTNNBL1 EP400 ZNF419 EFCAB14 TMEM131L MARCHF8 ZNF451 IL16 PIN4 TUG1 PIBF1 ZBTB40 UNC45A GPRASP1 CRLF3 ZNF106 ALDH2 ZNF230 XPO6 AUTS2 SRSF7 PARP8 RETREG3 RNF41 DMTF1 MYCBP2 BEX4 GSAP RPL18 CBLL1 CUX1 RNF125 NDRG3 DPEP2 NDST2 ZBED5 CBFA2T2 OSER1 CDK5RAP3 SMAD3 CLEC11A TNFAIP3 ZNF274 AGBL2 TENT5A KAT2A PNISR CMPK1 LMF1 LIPT1 CAPRIN2 LHFPL2 CXCR4 RPL14 ZXDC ACTR5 CD200 ATG14 DYNLT3 SLC23A2 SERTAD2 UBR2 NGRN NBPF1 VPS35 CREBBP PRUNE1 ZRSR2 TNKS CCR7 EIF4B PRMT2 IFT88 TRAPPC12 RAB33B DVL1 UXS1 SETD2 CEP170 ZNF211 PPP1R16B QRICH1 TMEM164 SEPTIN6 MICA BRD3OS HSBP1 CD40 TRMT61B TRAPPC10 NRIP1 TTC9 TCTN1 LTB BACH2 SNUPN GNA11 NUP88 GABBR1 KDM2A ID3 RLIG1 MYL12B FBXL12 TMEM134 PLCL2 CTSB PWP2 ZNF32 RPS6KA3 RPL35A FBXO11 DOK1 KAT6A MTCH1 RPS3 TAF1D NEK9 MAPK1 ZMYM4 YTHDC1 PIGA TRIM33 RSAD1 HACD2 ABLIM1 TRAPPC8 ECD ZNF195 PATZ1 ZNF318 NLRP1 CSRNP2 CD96 CCDC93 KLHL22 ZNF212 POLG2 TGFBR2 LETMD1 C3orf18 RPL34 CHTOP HERC1 CNBP ZNF222 COQ8A JADE1 RXRB FRYL ARMH3 SNN BTAF1 SFPQ AP1S2 ADAM28 VILL EGR1 IL4R SORL1 SNX27 VEZF1 ZKSCAN5 TAF7 CD55 PEG10 ANKZF1 TRAF3 RPS6 SAFB RPS17 BCLAF1 PTPRE RBM19 PRPF3 AKAP8 SLC25A36 SNX2 ANKRD11 SEC31B NREP KBTBD2 ZNF277 SAV1 DENND4C DYRK1A HLA-E ASXL1
Column: 41598_2019_45989_MOESM3_ESM.xlsx-CD19_Skyblue-ABAT
Caption: classify patients more effectively. The genes in each module are available in (Supplementary Data **S2**)  Dataset 2

Genes (89): PTK2B AGGF1 LDLRAD4 DACH1 OPRL1 SP1 CYB5R2 FADS2 PDLIM7 PPP2R1B PLAA PNPLA2 ZHX3 ZNF556 MED14 PXMP4 ANXA9 PSEN2 EPN1 ZNF536 PTCRA NDN ARHGDIA LPAR1 RERE FUT6 RBKS NREP STRN4 FAM13A CYP1A2 MATN1 FAM124B CPSF6 H2AC17 GNAQ AGPAT1 PANK3 KCNMB3 SCN1B DBT PRKCA SPATA2 ADD1 ECE2 ZNF235 STYXL1 CACNB2 PDX1 PPARG RITA1 GTPBP1 PEX14 SIGLEC7 HTATSF1 CFAP70 MOB4 ZNF155 APBB1IP DEDD DUSP7 KLHL26 C1orf115 MVB12B PTGFR DOCK5 ARHGEF11 COCH STAP2 CLDN4 KCNJ3 E2F4 APLP2 PLCE1 HFE HMGCS2 TDRD12 ARMH3 PLSCR2 COL8A2 FASN ERCC8 BCL2L1 PTPN1 TMEM45A CSNK1G1 TBC1D10B ADAMTS2 MAP7
Column: 41598_2019_45989_MOESM3_ESM.xlsx-CD33_Royalblue-ACTC1
Caption: classify patients more effectively. The genes in each module are available in (Supplementary Data **S2**)  Dataset 2

Genes (131): NRAS RNF19B KCNJ15 LAMP1 SERPING1 SLC38A2 LIMK2 TNFAIP6 CHST11 OASL STAT1 MAPK1IP1L YME1L1 ZDHHC3 CXCL8 PLIN3 CCL2 SC5D SEC24A FCAR EGR1 PSMD12 GNPDA1 XBP1 FLVCR2 CALU TRIP4 ERP44 CD38 PEF1 SLC31A2 DNASE2 PSMD14 GK SQLE AP2B1 TXN CUL1 TMSB10 IRF7 QKI NAPA ATP2A2 IFIT3 SIRPA LMNB1 CCR1 JMJD6 GAS7 ISG20 IL15RA SLC12A6 TAP1 SLC2A3 CSNK1A1 CD63 DRAM1 IER2 IFI27 NAIP EMC1 B3GALT4 TMCO1 POP4 LGALS3BP NUDT15 MED6 NMI N4BP1 KLF9 ERO1A SPATS2L LEPROT APOL6 IGSF6 NAMPT SLC68A1 TRAFD1 RSAD2 KYNU SYNJ2 RAB5A PPP1R2 KMO ELOC CHD7 MT1X IFI35 BCAS2 CSF2RB SLC39A8 LAP3 MT2A RAB8B ADM PANX1 IFIT2 IFI6 SUMO3 SRP54 CLIC4 EPHB2 KHNYN LDLR DCTN5 TFEC RIPK2 AQP9 PRPF18 LGALS8 GALNT2 RIT1 HPSE ACVR1 DESI1 FFAR2 SREBF2 DDX60 C2 PLSCR1 TOR1B IL1RN ARID5B CDS2 MR1 LDHA EMC7 LXN JUN MT1HL1 GNAI3
Column: 41598_2019_45989_MOESM3_ESM.xlsx-CD33_Sienna3-ACSL1
Caption: classify patients more effectively. The genes in each module are available in (Supplementary Data **S2**)  Dataset 2

Genes (172): CDK7 UBE2K FXYD6 TLE3 LILRA5 SHFL ATP10A IFI44 LY6E BCL2L13 SCCPDH PPP2R2A EIF2AK2 RPS6KC1 TBPL1 VTI1B RTP4 OAS3 DYSF SNRPG CLU TMEM140 MCTS1 TRIM21 WWC3 RBMS2 PPP1R3D ACP3 CEMIP2 FOLR3 PDK3 IFITM1 TDRD7 DDA1 CHST12 DNAJA1 CEBPG SIGLEC1 H2BC21 ETNK1 SPTLC2 FAS ENOPH1 CYB5A HGF KLHL7 SP100 CSNK1D USP18 CNIH4 SRP19 EXT1 CD2AP CMTR1 HERC6 COX17 ACOX1 NCALD RO60 DHX58 BLVRA NRN1 XRCC4 GMPR IFI44L DHX8 IK SAP30L BLM MICU1 DPM1 DIPK1A ACTA2 C1QA DBI SNTB1 NDFIP1 ING1 IFIT1 POLB LY96 ETFDH F2RL1 AIM2 GLE1 TCF4 RNF34 FKBP15 QRSL1 KIAA0040 TCN2 PGGT1B WDFY3 NSUN3 EXT2 SRD5A1 ISG15 SAMD4A COA3 NDUFS6 MAD2L1BP SP110 JUP IRF2 CBR1 FAM8A1 PAK2 STAP1 PML CMC2 MSRB2 CNP SAMD9 APOBEC3G PSMA4 SMAD3 PRMT2IP PHF11 TMOD3 IFITM3 SORT1 CACNA1A IFIH1 GTPBP2 ZNF322 TNFSF10 SMCHD1 RUBCN HINFP CHMP5 LILRA2 UAP1L1 IFT25 MX2 AFG2B DYNLT1 OSBPL1A RIGI SULT1B1 SP140 ERGIC2 NFYA LEPROTL1 MRPL22 RIN2 PSME3 TRIM14 TMEM255A GRK6 HERC5 MX1 SEC22B VAMP1 IFIT5 NUDT9 STX17 CYRIA TRIM22 ADAR OAS2 LARP7 SLC25A37 CR1 LAIR2 KEAP1 ADARB1 GCH1 STEAP4 BLZF1 GRPEL1 JCHAIN NUCB1
Column: 41598_2019_45989_MOESM3_ESM.xlsx-CD33_Violet-ACOT13
Caption: classify patients more effectively. The genes in each module are available in (Supplementary Data **S2**)  Dataset 2

Genes (264): VASH1 ATAD3A NRL NUBPL GDF5 COMT RPS12 PDLIM4 SGSM2 ESR2 MRPL12 CD79A UTP25 KCNA3 RAB40B ASAP3 CARMIL1 IGH ELOB SAFB2 YPEL1 DDX31 ANK3 SNAP25 NIPSNAP1 ARTN B4GALT1 LTBP4 BATF3 NIPAL3 ATN1 CLEC10A DOCK6 GFER PCYT2 IFT38 RGS12 RRP1B FKBP4 PPIP5K1 EHD2 WDR59 SH2D3A BCL7A IGSF9B KLHDC3 RBM19 TULP3 BCL2 TCEA2 CA11 CACNA1I SBF1 ARFRP1 EPOR SMPD2 ANGEL1 SOX12 ZNF510 KDM8 CTSF MUC5AC RAB11FIP3 ENPP1 HEMK1 HLA-DPA1 HRK DTNA CACNA2D2 NFATC1 HGH1 TTC28 CABP1 COQ4 SF3B3 ZBTB38 TEAD3 ERG28 FGF4 CEP170B TRAK1 PLXNB2 H1-6 IZUMO4 UBE2D4 CD74 DOLPP1 RCL1 LIMS2 MMP19 TAC3 PSAT1 MACROD1 GLP1R CASP10 TRAF4 TRIM2 CMTM6 SREK1IP1 HADH DSPP OSBP2 PPP1R13B ROBO3 NUFIP1 POLD4 COQ3 PHC1 HABP4 FZR1 HMOX2 TOP3B CRYM AKAP8L LTA CSF1R ACTR1B SPDEF MGAT4B POF1B FAM153A UTP20 VPS13D GNB1L TMEM177 CRY2 AK1 AHI1 AKAP13 IPO9 NPAT EVX1 SIVA1 DAO PHLPP2 TUBD1 MRNIP H2AC25 HIP1R UBE2O HMGA1 TMEM63A PNPLA4 SSBP3 MCM3AP RNPS1 ISYNA1 RFTN1 HNRNPA0 SLC12A2 CD5 TRAF3IP3 PREPL PHGDH KLF12 NR3C2 PLCG1 CYLD MEGF6 RAB2A TSPAN5 COL1A2 SLC25A22 MRM1 POLR3G MAZ B3GAT1 EXOSC4 EIF3A USP5 HLA-DQB1 SKIC8 CRTAC1 CDHR1 SURF2 SYNGR3 SEMA3G ZSCAN18 NFATC2IP COQ7 CXADR LIMD2 PIK3IP1 ZNF76 POU6F1 ERBB2 PPDPF ICAM4 FANCC PLCH2 MRTO4 USP13 ECHS1 DNPH1 CIC GAMT WDR74 NAA40 CLOCK STAG3 CWF19L1 DMPK AQP3 ALG12 BOP1 TJP3 FCF1 FUBP1 GJB3 TLE2 PCBP4 GON4L DZIP3 FGF6 SLC2A6 NPRL3 CES2 DPH2 TM7SF2 EIF5A TFAM DNPEP FBXO31 GRHL2 SLC7A8 CRYGD NPTXR COX11 APOM SPTBN1 SLC25A4 CRELD1 BTBD2 RUSF1 BAHD1 FHL1 NF2 NECAB3 CNTFR ANKEF1 ARRB1 GOLGA8A BIN1 PPP2R5D WDR73 PGAP2 ZFP36L2 ARHGEF16 TSKU ARFIP2 SLC5A5 MYO1C DECR2 NRF1 CDK16 NPM3 REXO4 PTGIR MUC8 BMERB1 NSG1 CFHR2 FBXO2 MID2
Column: 41598_2019_45989_MOESM3_ESM.xlsx-CD33_Darkmagenta-ABCC4
Caption: classify patients more effectively. The genes in each module are available in (Supplementary Data **S2**)  Dataset 2

Genes (383): AQP10 TCL1A STMP1 XK PDZK1IP1 OPN3 GRB14 FNBP1L SLC35D3 PTGIR ADCY3 MYNN MTMR2 SPX PKIG VIL1 DNM3 PF4V1 MBTD1 CCDC9B RHOBTB1 MGLL AP1S2 WASF1 SMIM24 SLA2 MMRN1 MOB1B SNAPC3 RHBDD1 TMEM64 NPRL3 ZNF677 TMCC2 PTK2 F13A1 DMAC2L CASP6 TMEM40 TTC7B VCL PDGFA CTTN SPSB1 TRIM10 GSTP1 EGF TPSAB1 PGRMC1 FAM20B ABHD15 CDYL PF4 ZNF175 GP1BA RSU1 CTDSPL SLC25A43 NREP PPBP TNS1 PSD3 STON2 DPYSL2 LTBP1 MAST4 MYL9 ACRBP KIF2A WWC1 FSTL1 IRS1 CXCL5 PNMA1 CDK6 CDC14B PANX1 NEXN MTHFD2L TAL1 PRG2 PTGS1 STRADB RGS10 C1orf198 TPSB2 DPPA4 SH3TC2 PRDX6 SCFD2 THRB RIPOR3 FAM81B LRBA DAAM1 VSIG2 ANO6 AVPR1A AKAP19 AR ABLIM3 M1AP TNIK PLA2G12A BMP8B PROSER2 NCKAP1 TEX2 C12orf76 ENKUR RAB27B APP TCF4 MINPP1 ALDH1A1 AFAP1L2 AFAP1 EPB41L3 ERV3-1 TSPAN33 C19orf33 PRTFDC1 FAXDC2 RNF11 MYCT1 SHTN1 BET1 WASF3 ACSBG1 SOX4 CA13 ARHGAP18 GUCY1B1 CLIC4 YIF1B KALRN ST3GAL3 MCM6 CNRIP1 MCUR1 CLCN3 NCAPG2 NENF SPARC CPNE5 DMTN ITGB3 TDRP CLEC1B PEAR1 HMGN1 DST VWF PTPRS SSX2IP ESAM HEXIM2 JAM3 GUCY1A1 TSPAN9 MAP1A STMN1 ARMCX3 MSN GNA12 CPED1 UBE2E2 LPAR5 H2BC17 DIMT1 SERPINE2 TUBB1 RAB13 MITF CRAT PYGB USP31 ARHGEF12 CCDC88A UBL4A PDLIM1 NT5M NLK BMP6 CD151 TPST2 H2AC8 TFPI PCYT1B PRKAR2B TNS3 RAB30 H1-0 PDGFC TGFB1I1 PROS1 CRLS1 DIPK1B MSANTD3 LIPH TCEAL8 AIG1 PDE5A CA2 DAB2 RNF217 ASAP2 ZC3HAV1L TRIM58 TWSG1 SEC14L5 PRUNE1 LAPTM4B GP5 ATP9A CD226 GADD45A TUBB LMNA CLU SYNM MAP3K7CL SNPH MAP1B HEMGN GAS2L1 DNAJC6 ELOVL7 CDIP1 SEPTIN11 MYB LGALSL PARVB ANKRD28 FKBP1B ACVR1 GNG8 ERG KCND3 FRMD3 GMPR MT-ND4 EGLN3 ITGA9 ZNF718 ITGB5 TRIM13 SPOCD1 PSPH ATP5F1E THBS1 SYTL4 KLHL5 MAGOHB LZTS2 CD36 COMT GRAP2 MMD TFB1M TMEM158 VEPH1 PDZD2 ITGB1 SDC4 PBX1 GP6 PPM1L PARD3 TLR7 TLK1 HGD UGCG NIPA1 NAP1L1 SMAD1 CAVIN2 BACE1 DENND2C GNAZ TGFBI IGF2BP3 MPL CNST ARHGAP21 FHL1 MTURN CALD1 XPNPEP1 TMEM45A GET1 RBPMS2 ARHGAP6 HMGB1 UXS1 TBXA2R BICD1 AFF3 MEIS1 CAMTA1 H4C9 SLC35D2 P2RY12 SLC44A1 CMTM5 TREML1 TNFSF4 PLAAT1 USP12 CHD9 GLCE RCC2 PTPN18 VWA5A ADRA2A MLH3 RAP2B AGPAT5 NRGN MYLK RDH11 SAV1 SMOX ALOX12 TARBP1 TSC22D1 EHD3 PLOD2 BCL2L2 ARHGAP32 PKHD1L1 CANX PDE3A BEND2 LYPLAL1 BLNK YWHAE GNG11 DCLRE1A ABI2 UBE2O FHL2 TPM1 SMIM5 H2AJ C12orf75 ABCC4 H2BC11 B4GALT6 ITGA2B BCL11A PITPNM2 TSPAN18 SNCA BCL2L1 PAWR ACER3 ZBTB16 PTCRA ZNF367 PXDC1 SLC8A3 SIAE MFAP3L SCN9A MAX GPX1 SH3BGRL2 ENDOD1 GGTA1 MEST YWHAH RAP1B AGBL5 AKIP1 PDE2A CDK2AP1 BEX3 CDKL1 F2R CLDN5 ZNF521 ZNF431
Column: 41598_2019_45989_MOESM3_ESM.xlsx-LDG_A-ABCC3
Caption: classify patients more effectively. The genes in each module are available in (Supplementary Data **S2**)  Dataset 2

Genes (87): GCLM KIF14 TCN1 AGPS SLC28A3 GALNT10 TACSTD2 DHFR CTBP2 HP CRISP3 TYMS TMEM50B BIRC5 DYNLT5 ANXA4 LMO4 DCBLD2 MS4A3 GLOD5 OLFM4 KNL1 SCD SENP1 MMP8 TMLHE GFI1 RGCC CPNE3 NFYC SLC2A5 CAMP OLR1 CTSG ANLN SERPINB10 CEACAM8 HMGN2 KIF11 CLEC5A PCOLCE2 RNASE3 CEACAM6 HMGB2 DEFA4 RPE MED7 BUB1B BCL2L15 TOP2A INHBA CD24 TRMT5 PCLAF RRM2 PPFIA4 FBXO9 BEX1 CDKN2B NUCB2 TMEM234 MPO CLEC12A NCAPG MIS18BP1 AZU1 SMIM8 MGST1 ATP23 STOM ERG ELANE SKA2 LTF LCN2 THBS4 CYBB CHIT1 KBTBD6 CCNA1 PLEKHA3 ARG1 IQGAP3 CDK1 ATP8B4 PDLIM5 CTC1
Column: 41598_2019_45989_MOESM3_ESM.xlsx-LDG_B-ABCA13
Caption: classify patients more effectively. The genes in each module are available in (Supplementary Data **S2**)  Dataset 2

Genes (402): RRBP1 CDC42BPA TMEM208 CRB1 MAPKAPK5 CTNNAL1 RGS16 ESR1 SLC1A7 IFNAR2 CDCA3 IDH2 RAB27A OGFOD3 MBNL2 ALG5 INPP4A IGK BUB1 CD27 KLK11 GLRX5 MRPL22 SEC24A AHCYL2 R3HCC1 ERAP1 NEUROG3 TBL2 CASP3 ITGB1BP1 PKP4 SAR1B TRIB1 PRDX4 ATF5 PSMC2 DENND1B SEPTIN10 MGAT2 SLCO3A1 PDK1 NEK2 SLC1A4 RAPGEF2 TXNDC15 TP63 SPRR1A SCUBE3 TMED5 NUCB2 FABP5 GMPPB ASIC1 VDR CD38 SPCS3 GADD45A GPLD1 TRIP13 DCPS ZMYM2 SLC35B1 EFS SPINK5 TRAM1 SRP19 RPN1 ANKS1B CNKSR1 UBE2C ITGA6 FNDC3B TRAT1 GMNN RGS13 EDEM3 HPGD RS1 CHEK1 MYO1D TMBIM6 SSR3 TNFRSF17 SIL1 TLX3 ODR4 SLFN12 POU6F2 SSR1 NPM1 LMAN2 CD59 CDC6 TRA GMPPA HIBCH TST UCHL1 GAS6 CD300A H2AX MPHOSPH9 GPR15 GRIK1 TIMP4 NDUFB6 PHGDH SPCS2 PGM3 CITED2 COL9A3 NUSAP1 CHST2 YIPF2 SEC61G HMMR MTRR C1GALT1C1 SRM HYOU1 SMAD6 FKBP11 SLC16A1 ARL1 CALU ADCYAP1 E2F8 KDELR2 PRDM1 CSNK1E SEL1L CSF2RB SLC16A6 PTPRD CD6 TXN ITM2C VEGFA GPRC5D CYP26A1 MLEC CSHL1 PMM2 PREB SLCO4A1 SPCS1 DERL2 NAT2 STT3A BIK LDLRAD4 GGH PSMA3 COX7A2 IQSEC2 TIMM44 PTTG1 CNPY2 CLIC3 MANF ADA GC DSTN MAP2K6 LIME1 SEPTIN4 IGL COPB2 TM9SF1 STARD5 CDKN3 SPATS2 TIMM17A ZNF593 SSR4 HSP90B1 GCSH LMAN1 TOP6BL NCAPG GNAS SEC24D TPP2 CHAC1 ELL2 CENPN ATP11A CDKN2C RPN2 ATP1A2 APOA4 UGGT2 MELK SLC31A2 SDC1 EXT1 KCNK12 HSPA5 ESPL1 CADM1 TMED10 AMOTL2 CALR XCL1 GFI1 GSPT1 KIFC1 CHST12 CHPF RWDD2A BCAN TYMS SLC19A1 CAV1 MTNR1A IL6ST OGT IL6R AQP3 DNAJC1 TMEM258 MAST1 ATP2A2 MYCBP ALG9 SAR1A SEC13 NME1 TRD EXOSC4 P4HB ARF4 IGF1 HRH1 CADM3 UQCRB HSD17B8 FAM149A MORF4L2 KLKB1 H2AC17 SEMA4A GALNT2 CENPE HDLBP CCNE2 NANS AGK PDIA6 CCR10 TUBG1 RBM47 ST6GALNAC4 AURKA FDX1 BIRC5 BMP8B PYCR3 NEU1 LSR H4C2 MUC5B EDEM2 CYP2E1 POGLUT2 JCHAIN IQGAP2 SLC7A11 H4C13 IGLL1 PYCR1 LGALS3 MCUR1 HMGN5 HSPA13 SLC27A2 PAK5 NCOA3 TPST2 KLF10 PERP CA6 PDIA2 RRM2 TIMM8B DDOST CDC25A DNAJC3 CEP55 WIPI1 CEP97 COX11 KCNN3 DLGAP5 PLPBP PCDHGA3 ASPM CD320 PCLAF SEC23B MCM10 HPX SULT1C2 H3C4 DRD4 ERCC6L TMED2 FBXO5 MCM3AP PPA1 SLCO2B1 MKI67 FAR2 SEC61A1 H2BC3 NHERF1 LZTS1 TK1 NSD2 GSC2 SELPLG BUB1B CCNB2 FZD7 GOLT1B CRELD2 CDR2 CCND2 ADGRB1 PDXK UCK2 KIR2DL4 NPIPB15 ST3GAL6 GAB1 TECR PARP2 XBP1 BSCL2 MAN1A1 FEN1 MYDGF NAT8 HSD11B2 TMEM184B SLC7A5 BAZ1B PPCDC CDC20 SERPINF1 ANG PPIB PDIA4 MANEA NES TRAM2 MIF FKBP2 FAXDC2 CCNA2 CKAP4 TIMP2 PIK3CG CYP11B2 ARHGEF40 UAP1 ZWINT PAM LRRC59 SGK1 PCSK4 FUT8 FAAH NT5DC2 KCNJ5 DERL1 IRF4 CENPU CALML4 HJURP WARS1 TXNDC5 CFLAR SDF2L1 CLINT1 IL1R1 SLAMF7 LAP3 CCNC B4GALT3 PDE1A SEC61B COPA TRIP6 TSHR DOK4 LAX1 CCNB1 KIF20A B9D1 SEC14L1
Column: 41598_2019_45989_MOESM3_ESM.xlsx-PC_Up-AAK1
Caption: classify patients more effectively. The genes in each module are available in (Supplementary Data **S2**)  Dataset 2

Genes (179): STX7 FOXO4 HLA-DQB1 ARPC4 ZXDC NLRP1 VAV3 BMP2K RTL1 SLC15A3 LYST STAT6 CNPPD1 MFHAS1 HLA-DOB RIN3 CBX7 HLA-DRB3 UNKL CBR3 ZNF443 DCUN1D4 BANK1 ZEB2 GAS7 FGR WASF2 ELF4 CERS4 SYNPO TGFBR2 INPP5D DENND5A ABR LBH TASOR CD1D MTSS1 TRAK1 CCR6 TENT5A NCR3 HS3ST1 HLA-DPA1 HLA-DMA RASGRP2 ALOX5AP KIF21B RNF130 RBMS1 CYLD NT5E LAPTM5 CD22 PTPN12 SNX2 MS4A1 OPN3 CD72 PAX5 USF2 SPIB CIITA GPD1L TNFSF12 POLD4 KLF9 PPM1F SWAP70 SNN GSAP PDE4DIP LYL1 PTPN6 P2RX5 LPGAT1 GRAP RIPOR1 GGA1 PCDH9 PTK2 CAPN3 AKT3 PTPRCAP NAIP CPQ BCL11A SUSD5 DEK PLEKHO1 ZNF395 CSGALNACT1 ZNF236 CLIP2 SAMD4A ZBTB18 PIKFYVE KMO HLA-DMB IRF5 MAPRE2 KLHDC10 FAM20B BLK TSPAN3 HHEX TRIM38 GCNT1 SNX1 PLCB2 TRIM34 ZNF318 UNC119 RNF141 MNDA LAT2 AKAP1 PKIG SNAP23 DHX58 SNX6 DDX60 FCMR CD19 CD37 PDLIM2 ADARB1 COA1 SMG1 CEP170 ITPKB PRRC2B TMEM127 DYRK2 IRF8 TBC1D22A DDX24 INTS15 FYN CLCN4 CD1C ZSCAN18 GGA2 VEGFB SIDT2 ID3 PRPF6 HLA-DRB1 SYPL1 LIPA NOTCH2 HIP1R PLAC8 PHC1 ANKZF1 CACNA1A CCND3 TTC9 TRAK2 SIPA1L1 PTK2B ZNF83 LAIR1 KDM4B TBL1X FCGR2A SSBP2 PIK3CD GPR18 MZF1 HCK DELE1 TNFSF13 BIN1 DPEP2 CDK5R1 SH3BP2 ARHGAP17 PLEKHA1
Column: 41598_2019_45989_MOESM3_ESM.xlsx-PC_Down-ABLIM1
Caption: classify patients more effectively. The genes in each module are available in (Supplementary Data **S2**)  Dataset 2

Paper: PMC6610624 (part 4 of 4)
